Source: Rummagene, which extracts columns of genes from supplementary tables. Genes are given as human symbols even where the study used another organism, and not in the table's order.

Genes (11): MUC2, FGF19, TLR4, MT-CO2, GPBAR1, LGR5, NR1H4, NLRP3, TWIST1, SNAI1, CCL2
Column: CS-139-12-CS20256078-s001.docx-0-Gene

Paper: PMC12312387
